Source: Rummagene, which extracts columns of genes from supplementary tables. Genes are given as human symbols even where the study used another organism, and not in the table's order.

Genes (9): CD163 CD14 FCGR1A IL3RA THBD NCAM1 CD19 CLEC4C NCR1
Column: KONI_A_2613561_SM8252.docx-1-Antigen

Genes (9): NCR1 NCAM1 C5AR1 FCGR1A CD19 CD163 IL3RA CD14 THBD
Column: KONI_A_2613561_SM8252.docx-3-Antigen

Paper: PMC12818816
